Paper: PMC10162434 (part 1 of 4)
Gene lists read by software from the paper's tables and supplementary files (Rummagene). Names were converted to human gene symbols, whatever the organism studied; row order is not kept.

Column: table_s6_ddad007.xlsx-Choroid_endothelial_cells-Unnamed_0
Caption: upregulated in macular RPE cells of the AMD patient when compared with unaffected subject (**Supplementary Material, Table S6**)  Click here for additional data file
Genes (221): SGK1, ALPL, PTPN11, RPL17, UBE2M, RPL37A, SARAF, MARCKSL1, TMSB4X, FDX2, SDCBP, LIFR, RANBP2, PRP4K, RCVRN, RPL7A, TUBA1B, RPS29, MME, THSD4, EDN1, IFNGR1, POSTN, CCL14, TMT1A, SEC14L1, RPS10, HSPA2, VPS13C, ABCG2, BCAM, RPL27A, RPS2, HLA-DPA1, HLA-B, NKTR, ICE1, SPARCL1, MIA3, RPL37, FKBP1A, TJP1, CLEC3B, EEF1D, RPS27, PCMTD1, SELE, DST, BTN3A2, SIRAL2, SPOCK1, SERINC1, MYH9, ARRDC3, PCM1, SPTBN1, CDC42EP5, NACA, RPL41, MYLK, RPL35A, CDKN1B, SYNE2, TIMP3, SELENOW, GBP4, CDK12, TRAM1, FCGRT, TESC, PIK3C2A, CLIC4, MAN1A1, C11orf96, RPL26, RPL32, EIF3I, CEP350, IL6ST, PDK4, ZEB1, JCAD, RPL23, UTRN, BTF3, SOCS3, SLC2A1, PCDH15, MACF1, H1-4, VIM, ARID5A, BASP1, SERTAD1, EIF1, GIMAP4, RESF1, RPL36, HERPUD1, SPTAN1, RPS5, RPL10, PIM3, MALL, TAX1BP1, AHNAK, RPL19, SORBS2, WWTR1, PRSS23, BMP4, LY6E, ITPRID2, RPS21, PICALM, HELZ2, H1-3, MT2A, FIS1, SEMA6B, IL18R1, FKBP5, PTPRB, KLF2, GPRC5A, ZFAND5, JUND, COTL1, TPD52L1, COBLL1, HLA-A, RPL29, TGM2, EPAS1, TLN1, TIMP1, YPEL2, RPL38, ATRX, BMP2, RNF144B, C2CD4B, PRKDC, TUBA1A, CAVIN2, CNTNAP3, HLA-DRB5, TXNIP, NDUFA13, LDLR, PUM2, CLDN5, ASH1L, TRIP12, LMNA, DOCK9, PDLIM1, ACSL5, NEURL1B, TTR, RPL8, A2M, MT-ND3, SULT1B1, RPS15A, SPAG9, CCDC47, APP, PECAM1, MT-ND2, PTMS, GAPDH, MAFB, TMOD3, HSPA1B, ZBTB38, RPL39, ARHGAP5, CSRNP3, TM4SF1, HNRNPA3, VIPR1, CTTNBP2NL, RBP7, IL33, ARHGDIA, MT1X, ABCB1, UACA, UBC, CDKN1A, RPS19, EFCAB14, GADD45B, PHF3, ACIN1, RPL34, NNMT, HSPA1A, IGFBP2, RAD21, SLC25A25, ACTG1, NHSL2, ABCD3, RPL36A, MRTFB, ATP5MK, RPL12, JUNB, SNRPN, CDC50A, HNRNPU, RPL28, NUCLEOLIN, CRACDL, SKIL, APLP2, ACTB, PLCG2, RPS3

Column: table_s6_ddad007.xlsx-Melanocytes-Unnamed_0
Caption: upregulated in macular RPE cells of the AMD patient when compared with unaffected subject (**Supplementary Material, Table S6**)  Click here for additional data file
Genes (190): RPL18, NRCAM, LPGAT1, CA8, AHNAK2, RPS15, TGFBR2, RPL37A, VPS13B, DMXL1, MAP1B, RPL35A, HOMER2, HP1BP3, UQCRHL, GJB6, CTSL, TIMP2, LPL, RPL9, RPL17, RPL41, RPL36, RPS28, NKAIN4, MT-ND3, ALDH1A1, CALD1, NIN, RPS15A, RPL27A, RPL35, RPS6, FMN1, USP48, GSTT2B, STK38, ANXA5, IGFBP7, RPS12, RRBP1, UBE2M, MGP, RPS16, RPL7, DST, H1-3, RPL27, SLC3A2, RPL23A, ZFYVE16, ADIPOR2, CABP7, RELL1, STMN1, CDH1, RPL32, SERPINA1, MPV17L, HNRNPU, RPS21, CPA6, ANXA1, RPLP2, DMD, ASAH1, CHL1, TAX1BP1, MET, UBA52, MYC, RPS18, MAFB, MLLT11, RPS2, CD74, MFSD6, GOLGB1, SPP1, GPAT2, MAL, RPS17, PPDPF, LAMP2, CYGB, MPZL1, HMGB1, B2M, MT-CO1, ID4, RPS3, HPGD, VCL, RPL12, HLA-A, MAP2K2, GJB2, ATXN7L3B, MERTK, TMA7, RPS10, FYB1, ITM2B, C11orf96, ITPR1, RPS23, RPL26, CTSF, ZFAND5, PRIMA1, ZNF90, HSPB1, NFKBIA, CHCHD10, UGT2B7, CAV1, RPL38, DDX24, HOPX, NACA2, RPL39, RPL18A, S100B, ZNF106, SGK1, CD81, ETF1, JADE1, RPS14, TTR, FKBP5, ZNF737, RPL10A, SPTBN1, RPL11, APOE, COMT, H1-4, RND3, SYNE2, RPL8, SERPINF1, NHSL2, RPL30, MXRA7, JUND, RPL34, PRKDC, ERCC6, TOMM7, ERC1, PLXDC1, TPM3, RPL36A, RPS19, IL6ST, TFAP2A, EPS15, RPL36AL, MT-ND4L, NUCLEOLIN, EEF1A1, TLN1, SPARC, RPS29, PIK3C2A, RPL3, MT-ND5, SAMHD1, ENDOD1, HSP90AB1, RPL29, POSTN, DDIT4, C19orf44, PIK3R1, RAPGEF5, HSPA1B, OGFRL1, AKAP12, KCNJ13, HHATL, RPL37, RPS25, RPS27, PSAP, CHST9, GPNMB, CALCOCO2, HNRNPA3

Column: table_s6_ddad007.xlsx-Schwann_cells-Unnamed_0
Caption: upregulated in macular RPE cells of the AMD patient when compared with unaffected subject (**Supplementary Material, Table S6**)  Click here for additional data file
Genes (19): ANK3, PLCG2, RPL26, CDH19, CHL1, IER2, RPS10, H1-4, PTGDS, NDUFA13, MT-ND2, TMOD2, PTPRZ1, NR4A2, TTR, MT-ND3, FKBP5, IL6ST, SAMHD1

Column: table_s6_ddad007.xlsx-Pericytes-Unnamed_0
Caption: upregulated in macular RPE cells of the AMD patient when compared with unaffected subject (**Supplementary Material, Table S6**)  Click here for additional data file
Genes (48): LPL, FRZB, MIDN, OAZ1, PDK4, PIK3R1, ANGPTL2, RPL37A, USP53, NFASC, CFH, ZBTB16, EFEMP1, COL8A1, RPL36A, SPARCL1, NDUFA13, SCUBE3, RPL37, PTN, CDKN1C, OGN, NDNF, JCAD, SLIT3, FMNL2, KLF12, HNRNPA3, PPP1CB, SPTBN1, PDE5A, EPB41L2, UACA, IGFBP6, TTR, MGST1, TSPAN8, MEST, FGF7, STEAP4, TSC22D3, GPM6B, RPS10, EMCN, PLXNA4, CEBPA, FKBP5, ENDOD1

Column: table_s6_ddad007.xlsx-Smooth_muscle_cells-Unnamed_0
Caption: upregulated in macular RPE cells of the AMD patient when compared with unaffected subject (**Supplementary Material, Table S6**)  Click here for additional data file
Genes (57): CALM1, PALLD, TAX1BP1, TTR, TBC1D1, UTRN, NEXN, H1-4, CDH6, MT-ND3, SYNE2, NDUFA13, GSN, MYLK, HNRNPH1, PCOLCE, JDP2, GRINA, GOLGA4, MYH11, PPP1R12A, PLS3, CAV1, EFEMP1, GOLGB1, CDKN1C, FRY, LMOD1, PTGDS, LBH, PJA2, PLN, PPP1R12B, FBXO32, GSTM3, SPARCL1, ATP2B4, MT1X, LGALS3, RGR, ARHGAP10, SVIL, DST, HNRNPA3, RGS5, SORT1, SELENOP, FILIP1L, VCL, NR2F1, RPS10, CALD1, NUDT4, SAG, RPL36A, TLN1, GABRA4

Column: table_s1_ddad007.xlsx-12PCW_14823-gene
Caption: 20 and 21 PCW specimens, dissociated to single cells and profiled by single-cell RNA-Seq (**Supplementary Material, Table S1**)  Click here for additional data file
Genes (1900): SEMA6A, GASK1B, FYB1, NFIB, ADM, HERPUD1, COL9A3, STK24, APLNR, PAQR4, CKS2, SLC45A2, DSTN, GPR183, SSU72, CMIP, HYAL2, VCAN, GADD45A, CNDP1, PCDH18, HLA-A, C12orf75, S100A4, TPM1, MTSS1, ZFHX4, GADD45B, CD55, ENTREP1, FST, IQGAP3, MACROH2A1, CYGB, SDC2, CCBE1, CD4, CKAP2, SMC6, IL11RA, MYLIP, PCNA, SPP1, NFKB1, CLCN3, UCP2, KIF20B, LRRN1, NHERF2, TNNC1, NR4A2, PLOD2, OGFRL1, DAAM1, SNRPG, FBN2, MGST2, NDC80, CALM2, NDRG2, FECH, SERPINB6, PDIA5, CCL3L1, PARVB, FLNB, CPED1, PEA15, TAGLN2, ART3, FANCI, CA14, THY1, PDE4B, KANK2, COTL1, PTPRD, EMX2, HLA-DPA1, MAB21L2, TKT, MYC, H2AX, IGFBP2, MYRF, OLR1, MYCT1, MKI67, TACC3, TK1, TCF4, NPL, C5orf24, SLC16A8, NRP1, DBI, BLOC1S1, HMGN1, SASH1, MGST1, SLC23A2, SLC25A5, PHLDA1, SCARF1, FERMT3, GAPDHS, RETREG1, TRIM63, ORC6, FBLN5, CDKN1A, RP2, TPRN, NRXN1, BCAT1, POMP, NBEA, PIP5K1B, PPP1R18, SIPA1, KHDRBS1, ALAS2, TPM3, KIF5B, DLC1, RRBP1, IFTAP, MGARP, MS4A6A, MAPRE2, GSN, TUBE1, HACD1, MAD2L2, CADM2, FTL, DBF4, EPHA3, SCARA5, RASGEF1B, WNT2B, SAPCD2, ARL4A, FHDC1, BCAN, LCP1, ACTB, MRC2, COL21A1, BST2, NSG1, MSN, PYGL, GPNMB, ATP1A1, PALMD, PTPRZ1, NMU, TFRC, SMC4, CABLES1, CDCA3, UBB, RFC3, RPS3, MND1, IL1A, RGS10, TLE4, APOE, RAB27A, SKA2, IRAK2, CYBA, PSRC1, CLDN10, ATF3, DSC2, S100A6, ZC3H12C, CTSS, CFL1, TRPM2, EMCN, PREX1, CLIC1, SLC25A6, CCNB2, ANP32B, PMEPA1, CHCHD6, SOX18, COL2A1, MT-ND3, SFRP4, ASAH1, CKAP2L, DIAPH3, RHEB, ARL6IP1, ITGB5, KIF23, CTNNB1, PLXNC1, TAL1, TNFAIP3, KRT8, H2AZ2, SLC38A2, IFI27, CD40, MARCKSL1, ALDH1A3, C2, DLL4, PSTPIP2, PLK2, MYOCD, IFITM2, OTUD1, FN1, RAX, EIF4A1, RFTN2, RETN, GAS1, DUSP1, UACA, MRPL44, NOP10, TMEM150C, FOSL2, THBD, DCAF12, TM4SF18, EHD4, UBAC1, CCL8, PRKCB, TPD52L1, HOMER2, VAMP8, ILK, CDKN2D, TRIOBP, KIT, CDCA2, CENPA, RASIP1, BMP7, TNFRSF21, GUCY1A2, NCAPD2, ARID3A, ITGA6, NSD2, DTNBP1, HES1, OCA2, DUSP6, PCDH7, MXD3, DCTN3, SQLE, GNGT1, LAPTM4B, UPP1, ID4, LGALS1, ZC3H12A, SLC38A8, AP1S2, GDF15, MAGED2, SMC1A, SLC3A2, PLPP1, CHSY1, PCMTD2, CD300A, SYNE2, GRID2, KCNIP1, RRM2, ACTN4, MXI1, EDNRB, BEX1, ARHGAP15, HSP90B1, CYB5D1, NR2F2, TMEFF2, IRAG1, LUM, MZT2B, JAG1, PTPRC, HNRNPR, RBBP7, PMP22, RTKN2, CST3, SPRY1, BCHE, PTGER2, ACP5, FGFR3, SNX7, B3GALT2, HDGF, MYOT, ARRB2, RDH5, NKAIN3, NRP2, GMPR, GIMAP4, COLGALT1, NRIP1, S100A1, HMBS, TMEM204, VWF, DRAM1, ANP32E, STMN2, DIPK1B, LMOD1, RFESD, TPM2, TENT5C, RGS20, MAP1B, CD200, HLA-C, GPSM3, PTGDS, ABCC5, PHGDH, FAM107B, KLF2, CDC42EP1, EFCAB14, NOVA1, JUND, COL4A2, SPARC, BICD1, BEX2, DEPDC1, GEM, APOD, HPGD, STK32A, POU2F2, SPC24, SPARCL1, ARID5B, PLAGL1, SEMA3A, SELE, PLCE1, MT-CO2, RASGRP3, TMEM158, CYYR1, FAM43A, SLC2A1, TRIM58, NEK2, GPC6, ANXA2, CKB, HJURP, FDFT1, HMGB2, CREG2, GMNN, TUBA1C, HLA-DQB1, ASPN, CCDC34, IL6ST, NPC2, TTK, GYPB, POU6F2, GABARAPL2, HMGN2, TRIO, ARPC2, IER5, HP1BP3, MFSD1, HECTD4, DYNC2I2, PDGFA, FAT3, SLC25A37, EFNB2, PCOLCE, VEGFC, ZNF106, GUCY1A1, PTPRB, SCD, NCKAP1L, BCL2A1, ACY3, TPX2, SACK1D, CRYL1, RHCE, ERBB3, YWHAH, BDNF, TYMS, CREB5, DDX39A, HIF1A, EDNRA, NCF4, PRIMA1, TEX2, TSTD1, HOPX, ECE1, PRR11, LILRB2, PLXNB2, ZEB2, CCND1, CDC37, CADM1, HNRNPA0, H2AC25, FBLN1, HPCAL1, ATP1A2, LNP1, KCNE4, AURKB, COL15A1, IER3, ANXA5, FLRT2, SPAG5, SH3BGRL, LIMS1, ELAVL4, SULF1, NR2F1, TNF, FKBP1A, VIM, PCSK1N, WAS, KLF4, CDH3, INPP5K, PCM1, VAMP5, MGST3, EMP1, PITHD1, PRICKLE1, MCM7, C1orf21, CNN1, PITX2, SLC4A5, SLC25A39, LMNB1, CLEC7A, TFPI, DNAJC1, CLEC2B, CENPH, NKAIN4, HHIP, RBM38, CRISPLD1, CANX, GPM6B, BUB3, PHOSPHO1, KCNIP4, SOCS3, CMTM5, RND1, IKZF1, MET, CDCA4, TUBB6, FOXD3, GMFG, DRD4, MFAP4, CXCL16, UBE2C, SMAP2, KRT1, LAMA4, RUNX1, LYPD1, DAB2, VSIG4, CUTA, ADGRF5, RPS6, COX7C, MXRA5, TPR, UGCG, TGFB1I1, VCL, MAP3K11, JUN, RAN, COL5A2, BIRC7, POSTN, RPL12, MGP, PSMB9, SELP, STK32C, LSAMP, UBL3, TESC, HELLS, METTL9, CDC42EP5, PGM5, BTG1, SLC35F1, PRSS12, GRK3, LOX, ACVRL1, PMEL, FZD10, MAP2, CD86, MIMS2, THSD4, TTLL4, RBMX, BLVRB, HMOX1, TFAP2B, ADAM15, CRYAB, ZNF503, QKI, PKIB, COL26A1, CD248, LRATD2, NCAM1, HBM, SELENOM, PLEKHB1, USP15, GATM, PNP, MRC1, CENPF, NECAP2, HCK, IL10RA, EGR2, TF, HSBP1L1, CYTL1, HSPB2, CREG1, RPE65, PRSS23, SCD5, SFRP1, LZTS1, DLK1, H4C3, CEBPB, HCST, SORCS1, VIPR2, RAP1B, BIRC5, MAP4K4, C3AR1, TRAPPC2L, RPL36, GPR34, SMIM1, SAMSN1, PHOX2B, RASGEF1C, DACT3, TPP1, COL4A1, SULT1E1, CARHSP1, NUSAP1, ARHGAP18, MAF, SCN7A, STAB1, NR4A1, TUBB4A, RGS19, VDAC3, TTR, CCP110, CXCL14, LRRC32, PSMC3, LXN, DAPL1, FABP5, FOXD1, ZNF331, MITF, GIMAP7, MPP1, APLP1, RPLP1, FBXO5, KIF4A, PHACTR1, DOCK8, HEMGN, TLR4, CMC2, MME, OPCML, NTRK2, ITM2B, PTGES3, DNAJC9, GUCY1B1, LDLRAD4, CA2, RAPGEF5, COLEC12, NFE2, PPFIBP1, TNMD, COXFA4, OAS1, JPT1, NCAPH, LSM5, SYK, ATP1B2, RTN3, PIR, TOP2A, BHLHE40, CD44, COL8A1, PARD6B, SNX3, RFTN1, ACTA2, SOCS2, RAC1, PALLD, RAP1A, ARID5A, PPP3R1, PSME2, SFRP5, CLEC11A, FSCN1, KIF21A, MOB2, CSF1R, SESN3, PLVAP, CDH2, RHAG, HBB, RGR, TRIB2, HLA-DRB5, IL1RAP, SPOCK3, ISG15, TBC1D7, NET1, PRDX2, SLC16A1, MAP4, CRMP1, TPM4, SMAGP, DLGAP4, CAPN2, GNG7, ADGRV1, RAP2C, TRDN, GFRA1, PRKCA, MEIS2, UQCRB, SLC35D3, CALM1, KIFC1, RBM8A, STOM, LAP3, MAD2L1, TROAP, SOD1, RBM47, OLFML3, ZNF704, GALNT18, EFNA1, LIPG, EPHB4, NINJ1, RBP7, PDE4D, EFHD1, PAWR, MTHFD2, POGLUT3, PSMB8, AFDN, LILRB5, SLCO2B1, ADGRG6, TINAGL1, SUN2, FOXP1, TMEM98, ZNF385D, MMRN2, LURAP1L, CPOX, TSPAN14, ATP1B1, ITGA8, EFHD2, RAP2B, KIF18A, RASSF3, SYTL2, SGK3, LAPTM5, NUCKS1, COL1A1, SMC2, CD74, LPAR6, PPP1R14A, ACTN1, CCL2, IL32, HBEGF, CD83, SHANK3, PCDH17, VEPH1, NGFR, RRM1, TMEM176A, RNASET2, HPGDS, HLA-B, FRAS1, ERG, MNS1, CNTN1, PRPH, CALCRL, KIF22, TUBA1B, PPARGC1A, ENTPD1, CD163L1, RACGAP1, SERPINB1, TTYH3, OLFML2A, HMGB1, LRRC3B, IKBIP, USP18, BUB1B, A2M, MZT1, RDX, NOTCH3, TFPI2, BRI3, ADAM23, FOLR2, ADA2, FNDC5, HLA-E, CD63, WIF1, OAZ1, ERP29, RAMP3, CDC20, CSPG5, COL6A2, NNAT, STOX2, TUBA1A, TSPAN15, BPGM, NLRP3, FERMT2, TNFAIP2, DST, TFAP2A, SOSTDC1, THBS2, SLC4A2, VAT1L, XKR4, SLIT2, RHOB, FAM3C, PLK1, ID2, NCF1, CCNL1, SYT11, RGS5, RGS2, FBXO32, CA4, TUBB4B, CHD7, SMC3, GLIPR1, SLC7A8, HSP90AA1, AHR, UBE2T, COX4I1, MOB3C, SLC29A4, FDPS, NCOR2, ESCO2, CBX5, KCNAB1, LRRC25, CLDN3, VWA1, C5AR1, NAMPT, FAM89A, SPTA1, EPB41L2, MS4A7, HBA2, SGCD, HIC1, GCA, NFATC2, PCP4, KHDRBS3, SOCS1, DACH1, RBMS3, ARHGEF7, FAM174B, FAM162B, TCEAL4, GPR180, SLC12A2, LPP, ANTXR1, TMSB15A, CLU, IQGAP2, MEST, TGFB1, VAPA, BEX5, PLD4, ADIPOR1, PSIP1, FBXO7, GNAI2, TMEM50A, RAB11FIP1, KIF14, HBG1, ZNF267, ARRDC3, CEP55, MERTK, MT-CO1, SKA3, LACC1, COL9A2, DHFR, FLT1, RNF10, RHOA, ITGB2, TUBB, FAM111A, MYL12A, ACKR3, GJA1, FCHSD2, ACSL1, ARHGAP26, TEK, RHOC, F13A1, PPP1R12B, GPX4, COL25A1, IFITM1, SCAI, NFIC, NCAPG2, CCL4, CETP, IGSF6, CAVIN1, ADGRL4, GAS6, TMC8, KNSTRN, KCNJ13, BIRC3, APOLD1, CRABP2, KDM6B, PLEKHH2, NDRG1, FOXF2, LDLR, ROBO4, HMG20B, UBE2S, TYROBP, CALM3, FOSB, CARD16, PODXL2, TTLL7, ENG, PTPN6, ATP6V1B2, LGI4, EIF3K, PSAT1, VSTM4, RAB11A, CCDC102B, PRNP, CAT, PABPC1, TP53I11, H1-1, CNPY3, GJA4, SPC25, MMP2, ALOX5AP, MEF2C, ABCC4, CTSH, PPP1R15A, CNP, SAMHD1, MAP3K1, CRYGD, EGFL7, SNRK, CMTM3, TYRP1, MLANA, GPC3, AKAP12, SIAH2, ALKAL2, SIRPA, SH2B3, CAMK2N1, ARL15, PDGFB, MSR1, MORN1, ITIH2, TMPO, RAB7A, GNG11, SCN3B, FAM133B, SLC24A5, CCN2, PITPNA, SIX3, B3GNT5, S100B, RASSF2, LHX2, PCBP4, SLC7A5, SINHCAF, MSI1, PLEK, ANKRD50, ETS1, RPS7, GYPA, COL9A1, SH3BGRL3, S100A16, CYP26B1, NID1, ARPC1B, WARS1, FBLN2, AGR2, ALDH1A1, MSRB3, RBP1, SLC7A2, ADAMTS2, SCRG1, LMO4, PRXL2A, ABHD17A, STX7, CA12, SOX10, PRRX1, PLAC9, MKNK1, CXCL3, COL5A1, NCAM2, MYLK, TPT1, CTHRC1, HES5, MPZ, OMD, ACTG2, PON2, SOX4, RPS28, CHRNA3, RANGAP1, DYNLL1, NRARP, FGFR1OP2, ILF2, CD209, SLC5A6, EMILIN1, PIK3AP1, CYTH3, PLD5, VEGFA, APP, USP36, SLC15A3, PTP4A3, TMOD2, SOX7, COL3A1, CD36, NOTCH4, APOC1, BARD1, LOXL1, NR4A3, BCL6B, CSTB, MS4A4A, RNASE6, SLC4A1, PRKCH, SRGN, NELL2, KIF11, RAB38, PROCR, GAL, SFMBT2, TUSC3, CLSTN1, CCN1, ZFP36L1, HLX, IFT25, HAND2, SLC35G1, PENK, SBSPON, KPNB1, CENPN, CIP2A, S1PR1, FMO1, NOG, BMP8B, DMTN, BLNK, CCNB1, P2RX7, MELK, STC1, CAVIN2, EDIL3, IL1R1, SIDT1, ZEB1, ANXA6, OGN, NIBAN1, SLC6A13, TMEM151A, VAT1, REEP5, HBQ1, SNCA, TAGLN, IRF8, TACC1, STMN1, HBZ, BTG3, CMTM6, BAZ1A, NICOL1, LRRC75A, ICAM4, CLEC14A, GAPDH, EIF2AK1, LGALS3, ITGA5, RAD21, PLAAT3, ACTC1, HNRNPA2B1, PCGF5, NAIP, CCNA2, PEBP1, S1PR3, PDLIM7, TSPAN18, AIF1, DOCK6, MFSD12, CAV2, MAP2K3, FLI1, PDGFRB, CCDC51, SELENOW, CSRP1, IPO11, PDLIM1, SSPN, RPS2, DEGS1, FKBP8, KIF2C, S100A10, HLA-DRA, MYADM, LY96, PLCB4, BNIP3L, CYTH4, METRNL, ARPC3, FILIP1L, ADAMTS1, SEMA3D, ATP1B3, LRP8, UBE2H, ANGPT1, LIMA1, ABCA8, SLC6A15, HMGB3, TAMALIN, GRIA4, EVA1B, PLEKHA1, CXADR, CCL4L2, PUF60, CCL3, NFE2L2, SOX17, GGT5, PRC1, PDPN, HEY2, VCF1, CXCL1, RPL29, BCL2L1, LAMA5, HES4, MRPS6, COL28A1, CLEC3B, CD59, CTSD, MYO1F, CCNDBP1, CDH1, SCN9A, HAPLN1, ATOH8, GTSE1, SEMA5A, OTX2, MT-ND4L, ELK3, PRCP, CTSC, HEY1, SH3PXD2A, TSPO, UQCRH, GRB2, XBP1, RPL18A, PARPBP, TSC22D1, LMNA, RAB3IP, MCL1, LPL, CKAP5, STMN4, RHOBTB3, ATAD2, BCAM, RSPO2, CD14, NASP, GGH, IRX2, DEPP1, ESRP1, PDK4, C1QA, GFRA2, PRKDC, S100A9, GABRG3, GSTP1, ANK2, COL24A1, HBA1, IL1B, GNAI1, BICC1, RSPO3, HSD17B14, CPEB2, NAA10, TMEM100, DEK, LTBP4, METRN, DPP7, TGFBI, CD24, UBA52, ZFP36, KRT18, TMOD1, SCG5, SH3BP5, BMP5, ENPP2, SRCIN1, SLC39A6, SSNA1, GAD2, PHF19, WIPF1, DTNA, HGF, ATP6V1C2, RERG, AP1B1, FGFRL1, DCN, PCSK2, NFKBID, TSC22D4, ITGB1, AGRN, ECSCR, TRPM1, IER2, OLFML2B, MORF4L2, SLC22A8, HMGA2, RILPL2, JAM2, TXNIP, FHL1, STRADB, C1QTNF3, TMEM106C, PTMS, EDN3, LST1, RGL1, MT2A, SLC4A4, SLMAP, INPP5D, MIS18BP1, ATP5F1E, ARL4C, SOX6, ITGAL, LYZ, GAS7, DDX3X, MYH11, MYH9, ABLIM1, KCNQ2, MLXIP, UBAP1L, GYPC, NUDT4, CAP1, PTN, IFI16, COL1A2, FYN, ARPC5, TMEM88, CPEB4, FCGRT, MAST4, C21orf58, SPI1, RLBP1, SLC7A7, DCT, THAP2, ST6GAL2, GPM6A, UROD, BSG, HSPA12B, EPB41, GNS, RPL36A, ITIH5, WFDC1, RPS18, MT-CO3, EFNB1, S100A11, FCER1G, MOXD1, LAIR2, ELN, TMCC2, SMTN, CAST, SH3BGRL2, HBG2, PLP1, ALCAM, KIF15, RHOQ, TMSB10, PPP1R14B, GLUL, EIF3E, NDNF, EEF1A2, PIMREG, SEMA3C, SLITRK2, SFPQ, GAS2L3, PDLIM3, KIF20A, KRT17, MAL, ASPM, CSE1L, FOXC1, PHLDB3, NPFFR1, ECT2, TIE1, SNX2, HDAC7, HMGCS1, HEG1, PECAM1, MATN4, DTYMK, PIEZO2, TOMM7, TGFBR2, SOS1, SPDL1, ITPRIP, STT3B, CDKN3, CALD1, BEST1, ANLN, MT-CYB, NCOA4, SGO2, GNG2, EPB42, BASP1, CRTAC1, KIF5C, KCNAB2, ANAPC11, KMT2A, CD34, GMDS, PLEKHO1, UBA2, FLNA, DUSP5, SORBS1, HAVCR2, CIT, GPR143, TSPAN10, CUEDC2, HAGH, ASF1B, CNN2, ACSL6, ETS2, JUNB, C1QC, TYMP, COX7A1, SLITRK6, TMEM176B, ALPL, FTH1, ATP2B1, SLC5A3, GLMP, TMEM47, MYL6, COL6A3, IGFBP3, WEE1, SNAI2, CYTH1, AURKA, RAMP2, CASP4, RNASE1, CXCL12, NEDD9, R3HDM4, CYP27A1, TRIM59, CEP152, SYT1, PAX6, KPNA2, LRRN4CL, VCAM1, PIP4K2A, COL12A1, CLMP, SDCBP, MT-ND4, ELP4, CPE, COL8A2, H2AZ1, SGO1, RORB, HNRNPD, DDX21, SELENBP1, CYP1B1, PTGS2, CREM, KNL1, TRPM3, CXCL8, CD53, ABCC9, MKRN1, HSD17B2, KANK3, FHL3, CDK1, NFKBIA, RIOK3, SOX2, MDK, PRRX2, PBK, TMEM156, PLTP, L1CAM, TLE2, DUSP2, SPTSSA, IFITM3, RAD51AP1, ADRA2C, SHROOM1, COL14A1, HLA-DMB, LRRFIP1, DPYSL3, NUCB2, FJX1, GSTO1, MARVELD1, EZR, CD68, DHRS3, CCR1, SERPINF1, FILIP1, SOX9, SELENOP, PRDM16, RDH10, DOK5, TBX2, MYO5A, CDKN2C, KCNJ8, RGCC, SAC3D1, LY86, ALDH7A1, RGS1, NHERF1, SYNPO2, CLSPN, FRZB, BMP4, HOMER3, RAMP1, RGS16, CITED4, USP1, ITM2C, ANK1, EMP2, TOP1, HIGD2A, PLPP3, TNFRSF14, ADAMTS18, COL20A1, ITGAV, MBP, CD200R1, CDO1, HSPG2, CCDC88A, LGI1, BGN, FES, CTSB, PLAU, FAM229B, IGF1, PI16, RANBP1, MAN1A1, PNRC1, NECAB2, INSC, ANGPTL7, ATP5MC2, RARRES2, ITGA2, GUK1, P2RX4, TIMP3, BMPR2, SERTAD1, CBX1, NEXN, SLC16A3, UROS, HMMR, CFLAR, OSBP2, FXYD1, PIK3R1, ABRACL, BANF1, TUBB2B, LDB2, LCP2, STX11, COX20, AHNAK, WBP2, NTM, PLS3, PDGFRA, RB1, SORL1, SNCG, PCDH12, MAP3K20, YES1, RBPMS, H3-3B, CD93, OSTF1, C1orf115, JUP, CDCA8, KDR, CDH11, CSF2RA, PSAP, TBX3, NR3C1, KLF1, CENPE, BAMBI, SPOCK1, IGFBP6, APC, OSTM1, ABL2, SLC6A20, CENPW, FXYD5, OTX1, CHCHD10, MLPH, PARVA, CDC42, EMC9, CD163, TSC22D3, ASCL1, INPP4B, LYVE1, SLC7A6, THSD1, PPP1R12A, RCSD1, SLC2A3, MMP17, SPEG, SKAP2, C1QB, IGFBP5, ITGA1, RPS12, SHISA2, IGFBP7, PAX3, CENPU, TWIST1, CHP1, GDF11, TTYH1, GBP4, SNTB1, CLDN5, MT-ATP6, TGM2, IHH, ETF1, ICAM2, SOX8, CYP2W1, CENPK, LHFPL6, GPSM2, CXCL2, SLC38A11, MYBL2, STRA6, SAP30, HLA-DRB1, PMAIP1, TBC1D16, RGMB, PLAUR, PLEKHH3, IVNS1ABP, LSM4, PTPRE, MYO10, CAV1, FUS, FLT4, DES, PLXND1, ANXA1, NCF2, NCOA7, CKS1B, CLIC6, IQGAP1, PLXDC1, VMP1, ITGB8, C1QL1, TNFSF10, EPAS1, KLF9, PLPP2, GAP43, RELN, XPO7, BUB1, ESAM, SEC14L1, TYR, EZH2, NUF2, ACTR3, CRABP1, PLAT, MYL9, HMGA1, CXXC5, CDH19, CPVL, ABHD2, PITX1, ARHGAP29, GIMAP1, DUT, CORO1A, SOX11, MARCKS, NCAPG, ST3GAL4, BMP3, NLGN4X, EGFL6, SPTBN1, FBLIM1, HSPB1, IGFBP4, PRDM1, TMOD3, SYT4, NREP, PODXL, CRIP2, BAIAP2L2, MCAM, RASL11A, RAB32, LTC4S, FOXM1, NFKBIZ, BID, PFN1, CENPM, GCNT2, KMT5A, CYBB, CR1L, RAD23A, CCDC68, PDGFRL, ABCG2, FCGR2A, CCDC85B, SAE1, DIPK2B, KCNJ3, ASB13, SAT1, LMNB2, CEBPD, EBF1, PLSCR1, PIM3, AHSP, LYN, SHCBP1, CRISPLD2, DLGAP5, SOX5, RHOG, LMO2, MYH10, DCX, ITM2A, ADAP2, LAPTM4A, ADAD2, ELF1, FCGR1A, GLIS3, HES6, KLF6, SLC26A7, CSRP2, SOD2, NOTCH1, MTURN, SLC39A12, PCLAF, PLOD3, ERMN, COL18A1, MT1X, KCNQ4, NCCRP1, GARRE1, OLFM2, TMSB4X, MYL4, ABR, WDFY1, MSI2, C11orf96, ARHGAP11A, KCNMB1, MIA, MTUS1, CD9, NPR3, OSBPL1A, SGK1, KCTD12, COL6A1, GLRX5, ZWINT, RAB20, CDH5, SERPINE2, KLK11, MIDN, TMEM132A, LYL1, ANKRD9, FADS1, BACE2, B2M, ALDH1A2, S100A13, TFEC, MX1, MPEG1, MMRN1, CTSV, VIP, TNFRSF1B, TGIF1, TIMP1, TJP1, PIM1, ARHGDIB, ICAM1, TCIM, UBALD2, IL3RA, TM4SF1, CDH6, COXFA4L2, PTTG1, RABGAP1, SUPT16H, SHOX

Column: table_s3_ddad007.xlsx-RPE_cells-Upstream_Regulator
Caption: to hand with suppression of cell proliferation orchestrated by transforming growth factor β1 (25) (**Supplementary Material, Table S3**)  Click here for additional data file
Genes (722): FSHR, CNGB3, IL12B, SURF1, TMEM126A, ITGB1, PPM1B, NYX, HDAC10, HNF1B, TFE3, PTGS2, IL13, HDAC5, HNF1A, CD44, PAK2, ATOH7, JAK2, JAG1, ABLIM1, COL2A1, IL7, TRH, IL9R, ZNF350, ACACA, CCL2, GCLM, RUNX2, NEK7, HES1, NR0B2, RNASEL, STEAP3, PFN2, NOTCH1, ADCYAP1, ARID4A, IFNAR1, NR3C2, MYOCD, PHF19, MAP3K1, ANGPTL7, PGRMC2, ZC3H10, MMP13, OSTM1, FOXA1, ITGAV, CREBBP, PLAA, SREBF1, PAX3, ALKBH7, EDNRA, PSMC3IP, CTSG, DHX36, RCOR1, CASP3, YWHAZ, RPL35A, NRG1, WNT7B, POR, BMP4, AIF1, TNFSF11, BMP10, SAV1, ABRA, FGF7, PAGR1, FOXO1, TGFB1, GLI1, PKN1, CTNNB1, OSM, CYP46A1, GATA4, ASB9, MED13, MYBL2, CCHCR1, LRP8, TGFBR2, GATA1, SNAP23, FOXA2, EPRS1, P2RY12, PRKCD, RAPSN, VTN, NPR1, TLR2, ADAM17, MED28, SPARC, PTPRT, KISS1, INSR, PKM, LAMTOR1, ANKRD17, ALKBH1, CTF1, DRD1, TMPO, STAT5A, DNMT1, EPHB1, MAP2K3, UACA, PPARGC1A, TRIM14, ELANE, PPP2CA, MBOAT7, DGAT2, SMAD7, NELFA, CAMK2G, TCF3, LETM1, SMARCA4, SURF4, VIPR2, APOE, HDAC1, APLN, SOX1, BMP7, CASP1, PLAUR, SOD1, IL6ST, NR2E3, SIRT6, DCN, AP2B1, FGF2, GDF5, MLXIPL, KNG1, HRAS, HCAR1, CR1L, ZBTB7B, MAP3K8, GUCY1A1, C1QBP, ST13, NFE2L2, VWF, BRD2, NR3C1, POU2F1, SPRY4, VEGFA, SOX2, HGF, IL33, THBS1, ETS2, S100A9, RBBP8, HTT, STX3, PEBP1, FLI1, OSMR, FA2H, IFNG, MAPKAPK2, ACTG1, CCAR1, EIF2B5, MRPL14, ELOVL3, TNFRSF8, PPARGC1B, SMAD3, PIAS1, IL20, IGF2BP1, TWNK, RPTOR, NSUN3, PLP2, APOM, GATA6, VGLL3, GLIS2, CP, IL11RA, BRCA1, LGALS1, NOD2, FBXW7, FOS, MBTD1, SLC22A5, FNIP1, FKBP10, YY1, MFGE8, ITGB3, MFAP4, KCNJ11, RHO, LRPPRC, IDO1, MRTFA, RYK, MKX, KDM6A, ID2, BIRC5, NFATC4, MAOA, CPT1C, AGXT, ZNF382, F2R, MYD88, HDAC2, FGF4, IFT88, GH1, FYN, HBB, NEIL2, TRAM2, LMNB1, MAPK9, TGFB3, ATF7, RPL11, ABCB4, EN1, CEBPA, JAK1, PRKACA, AKT3, ADORA2A, MITF, PLAG1, HOXA10, FGFR2, NPC1L1, BID, KLF5, RETN, ATP7A, PAPOLA, CRTC3, NT5E, SPRR3, MALSU1, USP18, AEBP1, SMARCA2, ZBTB16, PLA2G5, LIPE, LIF, CD47, CD28, SRF, HSF1, LMO2, LEF1, HOXD3, DKK1, SNAI1, KMT5B, IGF2, C5AR1, TTN, NGF, PTH1R, NFIX, CAT, EPAS1, IKZF4, ADIPOQ, TEAD2, HNRNPC, MAPT, MCU, ALDH1A2, FZD8, POLG, GSE1, IGF1R, EPO, YAP1, HDAC6, HEPH, ALB, GNA15, NELFCD, BACH1, NR4A1, TRIB1, PML, FGFR3, LAYN, CYSLTR2, SOX7, GIPR, CD38, RPL5, PKP2, NR5A2, OBP2B, TRAF3IP2, MKNK1, ALDH2, ANGPTL8, RPS12, MIEF2, ESR2, CCR2, SP3, ID3, ASNS, DKC1, WNT5A, WNT1, PDE3B, PRKAA2, RPL15, SDC3, EDN1, SLC39A14, VCAN, MAFB, INS, HELZ2, DNMT3A, ROCK1, SLC31A1, AGT, IKBKG, PTTG1, NAP1L1, PLCG2, MTOR, LIMA1, TGFBR1, PRPF19, CRH, RPS11, GDF2, STAT1, DAP3, MFAP5, PTCD1, STC1, CTBP1, LPXN, PPARA, IFT57, HMGA1, CDHR1, GDNF, WNT5B, RFX5, LIN28A, GCLC, SOX3, PDE3A, HJV, B4GALT1, RPS18, CYP2E1, VAMP3, ZEB1, PDPK1, SEMA7A, TEAD1, NREP, GPR68, JUN, NACA, GREB1, ZNF106, TNF, CHUK, CD36, MED14, CXCL5, BCL6, DSP, ADRA1D, FGF12, RFXANK, PDGFA, ELK1, SUCO, CYP3A4, HBG1, BAG6, TSC2, INHBE, SPMAP1, ANGPT1, EGF, KCNN4, TRHR, MAPK14, IL6R, PTN, CALCA, DAB2IP, TLR3, KLF2, RARA, COX10, ARHGAP5, TRPV4, CMA1, SFTPA1, CXCL1, NRG4, ENTPD5, REG3A, IFNA2, BMP2, TEAD3, PSMB11, AKAP11, NEUROG1, ADRA1B, PRKG1, LOXL1, SERPINH1, CST3, CNTF, PTEN, NFYA, OTX2, ZC3H12A, DDR1, INHBC, IL9, EPOR, HIF1A, ARID4B, IL22RA2, COL4A3, POMC, CXCL12, F2, SLC11A1, AGTR1, AHR, PTK2, SERPINE1, ADAMTS5, IL4, CDX1, CLEC1B, NFAT5, CXCL8, APP, SP1, NPC1, IL1A, PNKP, CCL5, F3, CHD4, SCD, H2AX, JDP2, ERH, CLCF1, EP300, GREM1, ASAH1, MYCN, RPS6KA4, CFTR, CREM, FZD6, GDF11, ZNF503, RPS6KB1, PARP1, PDX1, NFYC, ABLIM3, CSF3, TARDBP, RALBP1, HDGF, IL3, EFNB1, LOX, ERBB4, TWIST1, ARID5B, FGF21, FOXO4, DUSP1, MEF2C, CREB3L1, CHCHD4, TLE3, ACLY, PDGFB, FBN1, CAPNS1, HDAC3, LTBR, GPR39, MRPL12, MAP2K1, RBBP4, LEP, HOXB8, NOTCH2, IL6, TBX5, ERBB2, SPHK1, CIITA, IL31, RET, TGFB2, SERPINA3, OLFM2, ELOVL2, EZH2, MGP, ADRA1A, LGALS3, MAPK8, CEBPZ, EGR1, UBE2K, MDC1, DMD, ANGPTL3, TEAD4, TXLNG, GMNN, GHR, MLH1, RPS6KA5, NPPB, CSF1, KLB, CEBPB, ABLIM2, CYBB, IRS1, PMCH, MDK, FN1, MAPK1, TMEM184A, GHRL, ITGB5, RETNLB, ESR1, GUSB, KDM1A, IKBKB, SOX6, HSPA5, ZAP70, IFNB1, HAND2, MYC, KLF4, RIPK2, SIRT3, INHA, NFU1, RYR1, ARRB1, NFKBIA, ANXA1, GLS, IL10, TP53, ANGPT2, DNAH8, CAMK4, GLI2, SMYD1, RPL12, C9, ATM, SLC16A2, TRIM28, NR1I2, STUB1, TFR2, NRAS, STRA6, ADAM19, FLCN, GSN, TBP, RCE1, SUCNR1, GRB2, IFNGR1, CREB1, GPER1, IL10RA, ACKR3, OGA, CXCR4, ZNF521, ARK2C, CYP2C9, PPP1R18, PIMREG, NELFE, ABCC8, ADAM12, DUSP4, IL31RA, ADAMTS12, COLGALT1, IL10RB, FAM3B, DNMT3B, TSC22D3, IL11, GPAM, PRL, PTH, AGO2, LMCD1, HOXA9, HSD17B3, GATA5, RASSF1, SOX15, PYGO1, FAS, ZNF426, SMAD1, IL1B, RFX1, HOXB1, RXRA, C3AR1, STAT3, KLHL21, ZNF384, LDB1, LONP1, YARS2, YBX1, SS18, SMARCD3, MAPK3, GLI3, SFRP1, ANO1, PAX1, MEF2D, JUNB, DKK3, NBN, RELA, SOX9, HOXB3, EGFR, CALR, PPARG, RICTOR, MFAP2, YWHAB, OPN3, RHOA, EBF1, NKX2-1, SOAT1, HOXB2, FBXO8, ACSL3, S100A8, IGF1, HK2, TENM1, SIN3A, PGR, PRKAA1, AKT1, ERBB3, TICAM1, ADGRV1, POU5F1, AKIRIN2, BHLHE40, RFXAP, PTPN3, NUDT21, HAMP, FZD2, RAPGEF4, MRTFB, RAPGEF3, KRAS, ITGB6, TBXT, NFKB1, SF1, IL17A, EFEMP2
